Paper: PMC8219832
Gene lists read by software from the paper's tables and supplementary files (Rummagene). Names were converted to human gene symbols, whatever the organism studied; row order is not kept.

Column: 41467_2021_24034_MOESM4_ESM.xlsx-FigS3a-Unnamed_4; 41467_2021_24034_MOESM4_ESM.xlsx-FigS13-Unnamed_1
Genes (12): LAMA1, LAMA2, LAMA3, LAMA4, LAMA5, LAMB1, LAMB2, LAMB3, LAMB4, LAMC1, LAMC2, LAMC3
